Source: Rummagene, which extracts columns of genes from supplementary tables. Genes are given as human symbols even where the study used another organism, and not in the table's order.

Genes (92): BAX, IL6, STAT1, IGF2, COL1A1, IL10, HMOX1, ABCA1, SERPINE1, NR1I2, PRKCB, FOS, IL1A, GSTM2, NCF1, ADRB2, NR3C2, GSTM1, HIF1A, JUN, SPP1, GLB1, IFNG, CTSD, SOD1, MAPK1, MPO, CXCL8, PPARD, SELP, IL2, AKR1B1, GSTP1, NCOA2, AHR, DPP4, HSP90AA1, PARP1, EGFR, CRP, CCL2, TNFRSF1A, AKT1, NFE2L2, INSR, NQO1, CYP1A1, AR, CETP, CHRM3, SLC2A4, NR1I3, CHUK, ALOX5, CYP3A4, ABCG1, PON1, VCAM1, BCL2, PPARA, MMP9, UCP2, MYC, NOS3, RUNX2, HSPA5, AHSA1, SULT1E1, TGFB1, PRKCA, CYP1A2, IL1B, EGF, RELA, TNFRSF1B, HTR2A, CAV1, VEGFA, ALDH2, DUOX2, CASP3, CASP8, MMP2, MMP1, PPARG, ACACA, SLC6A2, COL3A1, CXCL10, CDK4, TP53, PTGS1
Column: KBIE_13_2037374.nxml--Gene
Caption: silymarin with the above key targets has an average docking affinity of −6.77 kcal/mol (**Table 4**)  The results of molecular dockingAKT1IL-6CASP3MAPK1p53VEGFA

Genes (30): MMP9, VEGFA, AKT1, STAT1, EGFR, RELA, CAV1, EGF, CDK4, PRKCA, TNFRSF1A, HIF1A, JUN, AR, CASP3, IL10, MMP1, SOD1, PPARG, CASP8, NOS3, MYC, IL6, HSP90AA1, MAPK1, HSPA5, FOS, HMOX1, MMP2, TP53
Column: KBIE_13_2037374.nxml--Gene_name
Caption: silymarin with the above key targets has an average docking affinity of −6.77 kcal/mol (**Table 4**)  The results of molecular dockingAKT1IL-6CASP3MAPK1p53VEGFA

Genes (5): CASP3, MAPK1, IL6, AKT1, VEGFA
Column: KBIE_13_2037374.nxml--Target
Caption: silymarin with the above key targets has an average docking affinity of −6.77 kcal/mol (**Table 4**)  The results of molecular dockingAKT1IL-6CASP3MAPK1p53VEGFA

Paper: PMC8974060
